Paper: PMC12192512
Gene lists read by software from the paper's tables and supplementary files (Rummagene). Names were converted to human gene symbols, whatever the organism studied; row order is not kept.

Column: main.nxml-Table_2-Gene_name
Genes (20): AGER, LAMC2, NPPB, UNC5B, PPIC, PIGR, PXDN, SFRP4, WFDC1, CD93, CD55, NBL1, TFF2, EFNA4, DSC2, EDIL3, ROR1, COL6A3, COL28A1, EFNB2

Column: main.nxml-Table_3-Nearest_gene
Genes (83): SERPINA1, MED13L, RIN3, BMAL1, DMWD, CHRNA3, THSD4, CCDC69, EEFSEC, FAM13A, HSPA4, ZKSCAN1, GLIS3, TNS1, TESK2, ARMC2, RPL23, NR4A2, RREB1, CACNA2D3, MTCL1, DTWD1, EML4, ADAM19, ID4, PRSS23, SPMIP8, TGFB2, DDX1, RASEF, TWIST2, RFX6, CDC123, VGLL4, PRL, BTC, AGER, FGF18, EFCAB5, CHRM3, MICAL3, PID1, ASTN2, RARB, SLMAP, ASAP2, HHIP, SNRPF, ADGRG6, SLC30A10, RBMS3, PABPC4, MFHAS1, CITED2, NPNT, COL15A1, TEKT5, SOX9, ITGA1, HTR4, CFDP1, ELAVL2, SPPL2C, C1orf87, ZBTB38, SFTPD, DENND2D, SYN3, SERP2, THRA, TNPO1, ADCY5, MECOM, MFAP2, AMZ1, ITGB8, STN1, LRMDA, CCDC91, SPATA9, IER3, KCNE2, ADAMTSL3

Column: main.nxml-Table_4-Gene_name
Genes (123): ROR2, NCAN, GM2A, GAS1, CADM1, PYY, HMGB1, AMBP, HAVCR2, RNASE6, THBS4, KRT20, EPHA2, STOML1, CST3, EFEMP1, SMOC1, ADAMTSL2, CTSZ, XXYLT1, CD300C, RGMB, CD46, OAF, CD93, ADH1B, LRP10, THBS3, COL6A3, ASB9, TFF2, KRT1, TPSAB1, FST, COL28A1, LEFTY2, KLK10, C1QTNF5, CDH17, MFAP4, AGER, IL18, THBS2, CACNA2D3, PIGR, PTPN4, MAP2K2, NBL1, CRABP2, SELENOM, ALPG, SPINK9, APLP1, GKN2, COMP, AKR1C3, PRSS22, APOL1, PXDN, TNFRSF1B, RIDA, RBP4, LILRA3, CBR1, PTPN1, PFDN5, SERPINF1, S100A16, CAPN2, GLYAT, IL2RB, LMAN2, NPTX1, COLGALT1, VEGFD, FOLH1, NCR1, RBP5, CANT1, CCNC, UNC5B, LAMC2, WFDC1, LRP11, PPIC, VWC2, NCAM1, DSC2, TPSB2, SFRP4, MXRA7, IGFLR1, LUM, CTSE, TNFRSF1A, RNASE1, EDIL3, IL18RAP, GNPTG, MATN4, MATN2, SMOC2, RELL1, NTS, GALNT16, CD55, EFNA2, B2M, NTNG1, SPON2, RNASET2, MRC2, ROR1, GCG, BMP7, NPPB, FSTL3, EFNA4, MYOC, EPHB4, CDH1, CD48, EFNB2

Column: mmc1.docx-1-Gene_Name
Genes (19): NPPB, PXDN, EDIL3, WFDC1, AGER, TFF2, GNPTG, LAMC2, EFNB2, COL6A3, CD93, SFRP4, PIGR, NBL1, COL28A1, RELL1, PPIC, GCG, NTS

Column: mmc1.docx-2-Gene_Name
Genes (21): IL18, TPSAB1, CD55, ROR1, ROR2, XXYLT1, MYOC, GM2A, PYY, EPHA2, DSC2, CANT1, RNASET2, B2M, UNC5B, FSTL3, LMAN2, EFNA4, NCAN, RBP4, THBS2

Column: mmc1.docx-3-Gene_Name
Genes (22): NPTX1, MAP2K2, RIDA, LUM, KLK10, CDH17, PRSS22, PFDN5, CDH1, TNFRSF1A, CD300C, NCR1, RBP5, MATN4, OAF, GKN2, LEFTY2, GAS1, S100A16, ADAMTSL2, MRC2, ALPG

Column: mmc1.docx-4-Gene_Name
Genes (21): UNC5B, HAVCR2, MFAP4, LILRA3, IL2RB, ASB9, APLP1, COMP, CCNC, EFNA2, HMGB1, RNASE1, PTPN1, SERPINF1, CST3, FOLH1, TNFRSF1B, CDK8, CBR1, NCAM1, SELENOM

Column: mmc1.docx-5-Gene_Name
Genes (20): THBS3, MATN2, SMOC2, ADH1B, RGMB, CTSE, KRT1, EFEMP1, SMOC1, AKR1C3, GALNT16, COLGALT1, TPSB2, LRP10, THBS4, MXRA7, KRT20, EPHB4, IGFLR1, NTNG1

Column: mmc1.docx-6-Gene_Name
Genes (20): VEGFD, BMP7, RNASE6, CTSZ, APOL1, PTPN4, VWC2, STOML1, CAPN2, CD46, CD48, SPINK9, LRP11, TNFRSF1B, FST, GLYAT, AMBP, IL18RAP, CADM1, CACNA2D3

Column: mmc1.docx-8-Gene_Name
Genes (14): SFRP4, TFF2, WFDC1, CD93, PPIC, PXDN, EDIL3, NBL1, PIGR, COL28A1, AGER, LAMC2, NPPB, COL6A3

Column: mmc1.docx-9-Gene_Name
Genes (15): MRC2, KLK10, EFNA4, XXYLT1, ROR1, RBP5, ROR2, GM2A, DSC2, PFDN5, EPHA2, EFNB2, UNC5B, LMAN2, CD55

Column: mmc1.docx-10-Gene_Name
Genes (16): LUM, CDH17, CDH1, TNFRSF1A, HMGB1, CCNC, UNC5B, CD300C, LEFTY2, PRSS22, GAS1, RNASE1, CDK8, HAVCR2, IL2RB, GKN2

Column: mmc1.docx-11-Gene_Name
Genes (13): RGMB, MXRA7, EFNA2, STOML1, KRT1, KRT20, GALNT16, SPINK9, THBS3, TNFRSF1B, LRP10, IGFLR1, EPHB4

Column: mmc1.docx-12-Gene_Name
Genes (8): SPON2, VWC2, CD48, CRABP2, CADM1, CD46, CACNA2D3, C1QTNF5

Column: mmc1.docx-13-Gene_Name
Genes (20): GCG, OLFML3, MFAP4, DSC2, TFF2, FSTL3, GNPTG, LUM, GM2A, LAMC2, COL6A3, COL28A1, ADAMTSL2, AGER, MANSC1, NPPB, IL18, PXDN, PIGR, THBS2

Column: mmc1.docx-14-Gene_Name
Genes (16): PPIC, NBL1, GAS1, ROR1, CD300C, EFNA4, EPHA2, MRC2, SVEP1, EFEMP1, ROR2, UNC5B, B2M, CST3, TNFRSF1A, PFDN5

Column: mmc1.docx-15-Gene_Name
Genes (18): VIT, WFDC1, NTS, LMAN2, VEGFD, TNFRSF1B, HAVCR1, SVEP1, NRP1, SMOC1, RNASE1, IGFBP7, EDIL3, UNC5B, SELENOM, KRT20, CANT1, EFNB2

Column: mmc1.docx-16-Gene_Name
Genes (21): ICAM3, RNASET2, NPPB, CD93, PYY, TST, EPHB4, RNASE6, FABP1, PRSS22, ICAM5, UNC5C, LRP11, PTPN1, CDH1, LEFTY2, RELL1, RIDA, TPSAB1, CLSTN2, KRT1

Column: mmc1.docx-20-Gene_Name
Genes (5): CST3, DSC2, KRT1, NPPB, ADH1B

Column: mmc1.docx-21-Gene_Name
Genes (20): NBL1, EFNB2, CD55, LEFTY2, WFDC1, DSC2, B2M, LMAN2, ROR1, PXDN, EFNA4, XXYLT1, ROR2, UNC5B, GM2A, FSTL3, EPHA2, COL28A1, TNFRSF1A, COL6A3

Column: mmc1.docx-22-Gene_Name
Genes (19): CD46, MXRA7, CD48, CST3, EPHB4, GAS1, GALNT16, CADM1, IGFLR1, TNFRSF1B, LRP11, EFNA2, RGMB, SELENOM, VEGFD, LRP10, RNASE1, UNC5B, VWC2

Column: mmc1.docx-23-Gene_Name
Genes (21): UNC5C, GDF15, SPON2, ADGRE2, GALNT16, COL15A1, RGMB, CRABP2, VWC2, EFNA5, TREM1, SLITRK5, CD48, DCP1A, EPHB6, CD46, LRP11, TNFRSF1B, VEGFD, EPHB4, CADM1

Column: mmc1.docx-24-Gene_Name
Genes (20): DLK2, SLITRK4, HSPB6, CLMP, LY9, PTGDS, LTBP4, FLRT2, CD300A, NRXN3, FABP4, IL1R1, FAM3B, TNFRSF21, CD59, ASGR1, ADAMTSL1, WFDC2, VIT, IL15RA

Column: mmc1.docx-25-Gene_Name
Genes (21): PSMB1, TMED10, NPTN, TFF3, CST6, IL18BP, PIANP, DDR2, CPLX2, JAG1, ROBO1, TNFRSF19, JTB, B4GALT1, CD8A, DCLK1, SLAMF1, TIMP1, OPCML, FAS, PCDH10

Column: mmc1.docx-26-Gene_Name
Genes (14): ANGPT2, SELPLG, PTPRD, LRRTM2, UNC5D, NTRK2, IGF1R, MATN3, NTM, GOLM2, CADM2, ENG, LILRA5, FGFR3

Column: mmc1.docx-27-Nearest_Gene
Genes (7): SPPL2C, ZBTB38, STN1, SERPINA1, LRMDA, SPATA9, AMZ1
